Paper: PMC8207764
Source: Rummagene, which extracts columns of genes from supplementary tables. Genes are given as human symbols even where the study used another organism, and not in the table's order.

Column: 12885_2021_8422_MOESM4_ESM.xlsx-miRNA-mRNA-Unnamed_1
Caption: starbase database among the DElncRNAs and DEmiRNAs. We obtained 168 lncRNA-miRNA pairs (Supplementary Material **4**)  Additional file 4: Supplementary Material 4. The list of miRNA-mRNA pairs and lncRNA-miRNA pairs
Genes (84): NPTX1 HOXA13 ZG16 CLIC5 IGF2BP1 HNF4A ONECUT3 PKHD1 CFL2 POU4F1 PAX3 SLC26A2 LGSN H2AC8 FBN2 CPEB3 SALL3 HOXA9 CELSR3 HOXB7 FOS LIN28B GPR176 FOXL2 C6orf132 GPD1L MYBPC1 CFTR ATP1B4 NR3C2 HAND1 TGFBI CHRM3 KCNA7 MAML3 TTC9 HAPLN1 BMP3 KCNB1 TTN FFAR1 ALPK3 SYT9 NEUROD2 DCC HOXC8 GABRB1 SPARC PLAC8 HOXB8 STC2 PDZK1 KIAA0408 CDK14 PRUNE2 CHST11 ZIC4 CHST2 EIF5A2 KIAA1210 DPYSL5 HMGA2 TSPAN6 HOXA10 DRAXIN H2AC13 ENPP4 ONECUT2 THBS2 CDX2 ADAM12 COL1A1 CCN6 EN2 TMEM151A HOXD4 ZBTB16 PXDN NR2E1 OTX2 QRFPR ZIC5 RBM20 MYPN

Column: 12885_2021_8422_MOESM1_ESM.xlsx-DEmRNAs-The_differentially_expressed_mRNAs_list_in_LSCC
Caption: Considering the cut points of |log2-fold change| > 2 and p < 0.05, **1**  Additional file 1: Supplementary Material 1. The differentially expressed genes list of lncRNAs, mRNAs, and miRNAs in LSCC
Genes (2182): KIRREL2 CALHM1 CFAP77 CAPSL PZP MAGEA11 CFAP43 TFF1 KLHL41 CELA3B CARNS1 KRT38 FADS2 PCDH10 PNLIPRP1 CLEC2L ERLN CELSR3 LCE3E TGFBR3L IGDCC3 ADAMTS20 GJC1 ANGPTL7 TMEM163 PAPPA2 TCEAL6 PLN VIL1 NID2 ACP3 MUC15 TSPEAR STMND1 KRTAP11-1 GGT6 HMGCS2 PRMT8 TMEM151A MS4A15 CCDC81 TMEM278 SLC17A9 PGCKA1 CCDC89 SH2D1B H2BC13 MSMB C6orf141 ACTN2 DLX2 LRRC10B FOLR1 TNFRSF9 PTX3 ANK2 RFPL2 APCDD1L CAVIN4 DMRT1 PLIN4 HTR2C RGS6 MEIOSIN MYBPC3 TRIM54 ASCL1 CYP2J2 PHF21B PPP1R1A NRCAM ERBB4 TNFRSF8 P4HA3 P3H4 LMOD3 NPSR1 SIM1 CIMAP3 MAP3K19 CATIP TMEM158 SYT9 TREM2 CLPS CTCFL PPP1R42 GUCA2B C11orf86 FYB2 CROCC2 S100A1 SGIP1 PERM1 POM121L2 PLAC9 SLC35G3 CCDC8 CT83 IL13RA2 GBP7 CDK5R2 C1orf116 KRT16 MFAP2 APOBEC2 PIPOX OR51B4 C20orf141 LYPD2 ASIP TRPM2 MYBPC1 PDE4DIP TAS1R1 TMEM26 MAGEA9 CILP2 MMP8 NR2E1 WFDC2 CDHR3 HOXB13 GGT1 KRT85 STAC2 BPIFA2 TEX19 PDK4 MUC21 KNG1 SP9 BTBD16 EVPL C19orf81 CCDC63 PDZD7 AQP5 SLC44A4 SORBS1 CACNG4 CNBD1 CAPN11 ACTL8 SLC5A12 MAGEA10 GPR149 CFAP210 FBP2 BPIFB6 SPAG17 AFP PNPLA5 TEX15 TGM1 ASPHD1 CXCL14 KRT83 SMCO1 KCNMB3 KLF15 MYBPC2 TREM1 TRIM48 TSPAN16 SLC38A3 B3GALT5 HNF4A HP COL22A1 PKIA NGF LRFN2 MPPED1 AMIGO2 PSG2 KLK14 ODAPH ARHGAP40 GABRD PKLR ABLIM3 GAST CAP2 PNMA5 FAM163B FGF8 CLDN18 PRSS50 LY6K SPINK6 PTH2R ASB4 EGR1 HES7 PHYHIP ANXA1 EPPIN PHF24 NPNT TEKT1 AADACL3 COL23A1 CCL15 AOX1 CREG2 DNAH9 CTRB2 KCNG3 CPN1 KRTAP10-2 ABI3BP CCDC170 MYH8 NR3C2 SMPX PTX4 LHB LHX5 CXCL13 ALPG MAGEA3 LCE1B ZC3H11D PALM3 CHRM3 ADAMDEC1 PRSS3 DPPA4 OR9A4 MMP9 MAGEA2B CACNG6 B3GNT6 RCOR2 USP26 SPRY4 GPRIN1 COL5A2 VSIG2 FEZF1 HAMP CST1 TRIM55 TUBB3 PYGM SIGLEC15 CYP26A1 ANXA13 KPLCE CALN1 TENM3 CA3 TJP3 CIDEC MYLK4 CTAG2 IKZF2 PRKAA2 FAM133A DEFA3 TFF3 KRTAP19-1 RIMS2 FCGR3A LRRTM4 PLEKHG7 TEX11 CD200R1 VILL DNAH6 TMEM100 UCN2 TGFBI CAMK2A SPDYC KIAA0319 CHODL SAXO2 CDH26 ZNF80 ADAM12 PLEKHA6 ORM2 ABO DDIT4L PLOD3 KRT75 SPANXC PCDHB8 ALDH3A1 PNPLA3 BGLAP GFY GAL ALX1 KHDC1L VGLL2 LELP1 HSPB8 DISP3 IL24 MALRD1 OTOG MCHR1 PRR4 SPNS2 HBQ1 CAMK2N2 ZSCAN5B CD70 SLX1B SASH1 ADAMTS18 CHAD SCUBE3 SOST CYP4B1 DLX1 AMPD1 GDPD4 TRIM15 TMEFF1 CMYA5 LRG1 FGA DMBT1 PPP4R4 CXCR2 OR56B4 MSI1 CLEC3A PAX9 AHSP ATP6V0A4 CCL20 RDH16 ASB14 AMER3 HOPX RTBDN HAVCR1 ATP8A2 NLRP10 ATP10B MPP7 SPAG6 TTBK1 PLCXD2 TMEM45A SH3BGR MUC4 SLCO1B1 SPDEF MMP13 MAGEA4 RAB6B ARX SPATA18 H3C11 PCSK1 CEND1 MCHR2 DISP2 OTOF COL1A1 ABCC2 HYDIN SPZ1 GNAT3 FAM149A CELA3A SORCS1 MYOZ1 APOBEC4 RNF225 PACSIN1 AKR1C8 CCDC60 CLDN9 NRIP3 RSPH6A TFAP2E PNCK MYL1 GDF6 ADTRP BPIFB1 RNFT2 RFX8 CLEC3B HTRA4 ADCY10 CCNP COL27A1 COL11A1 IL17F TMEM145 MYL7 ART1 CYP3A5 PYDC1 ZIC5 EVX2 DYNLT4 KRTAP5-1 LCE1E CLDN14 SERPINA9 KRTAP19-5 HAPLN2 TMEM252 KCNB1 CNGA3 PRTN3 KREMEN2 TSNAXIP1 ERICH3 FST SYPL2 CACNA1B FBN2 TDO2 SLC7A14 ALOXE3 SYNGR3 CDX2 OR2I1 TENM1 SFTPA2 ANKRD33 ZFP92 CNTNAP4 FOXJ1 F2 YIPF7 ADRA1D ZNF114 TMPRSS2 SLC16A7 XIRP1 CDH8 ADD2 ITLN1 CCR3 TLX2 LCE2C TMEM238L PLEKHB1 KRT2 MC5R SLC13A5 SPX TTC22 DOC2A PLEKHG4B EZHIP MAGEA12 TREML4 ST8SIA2 EFCAB12 OMP ANKRD30A TAS2R38 PNPLA1 MB MAMDC2 IFNG IGFL3 SEZ6 TNFSF4 LGR5 STEAP1B MATN4 HSD17B6 CILP C4orf50 KCNJ10 TRMT9B MAGEA9B FMO2 DRD4 SERPINE1 FOXI3 CCDC160 PRL GUCY2C TNXB FOXN4 PPBP FOXD3 TNMD ADAD1 TUBA3E LCE6A MAGEA2 UBXN10 GABRP SCIN PAX3 NEXN HTR1D H4C2 MYOZ2 IGFN1 GNG8 CXCL17 PIP ANKLE1 JAKMIP2 TTN LRRC26 ADPRHL1 THSD4 LPO NPFFR2 SALL3 HAP1 MELTF GDAP1L1 ANKRD35 CCN4 H2AC12 BPIFB2 PRSS53 PRR15L ASPA H3C8 PRR9 KRT31 SLC22A2 TPM2 CRP OR51E2 FBXO40 SMIM43 C6orf58 HOXA9 TGM3 FSTL3 IGFBP1 GTSF1L SERPINA3 RBP1 REG1A IL17D GATA4 LHX2 UPK1A KCNH1 KRTAP13-2 PTGER1 HHIPL2 G6PC1 KRT32 SYT14 OMG CALB1 C12orf42 CTHRC1 FCRL5 TTC21A DRAXIN IFI6 SERPINB13 KRT28 PDLIM3 HPGD TSPAN1 RLBP1 IL36G RASGRF1 RBFOX3 IL19 PKHD1 FITM1 MYL3 NEK5 CHRM5 VAX2 C1orf167 HEMGN CLEC2A LCE3C TRPV3 CNGB3 DHRS7C ALX4 SLITRK1 NDRG2 SLURP1 BRDT HMSD GDPD2 PLSCR2 OR2B6 PMEPA1 MYH4 TCF24 SLCO1B3 REN MYH7 PDZK1 CTRB1 RHCG AXDND1 PCDHA11 DRD5 CACNG7 NCCRP1 NPW H2AC8 PDLIM2 C4orf51 LAG3 ATP2B3 KIF12 TFAP2D C20orf204 RSPH1 TMOD1 ECRG4 SYT1 LAMP5 PRUNE2 CATSPERQ CAV3 KRT9 FOS DUSP5 CHCT1 CSRP3 ODAD4 PRR32 HOXC11 LHX1 FAP APELA FGFBP2 KBTBD13 SPARC MUC17 MEPE SPDYE2B ART3 TEX26 PPL FUT3 ANKS4B FAM3B CDX1 HTN3 NTMT2 CFAP90 TMEM202 LIX1 RPL3L SLC27A6 COL13A1 NELL2 CIMIP2B SPRR4 CNPY1 LINGO4 POSTN PRR29 KCNA7 AMH CCDC178 GPR50 SAGE1 TMEM130 TNFRSF4 IGFALS SPP1 HORMAD2 PRR20G GRHL3 EN1 VGF CLCA4 HTR2B KBTBD12 TF SH2D5 STC2 COMP ENKUR DMP1 SELENBP1 RERGL FUT6 NXPH4 SLC6A5 CHRNA9 HOXA11 PRH1 MMP11 WFDC12 ARTN AGRP SLC6A2 IL22 MAGEB1 ZMYND12 DCSTAMP F10 CHRDL1 ACSM5 CES5A LRRC18 TERT SCN2A SERPINB2 H2BC14 NLRP4 MCEMP1 GPM6A KAT2B GALNT5 SHISA2 AMDHD1 VWA3B RNF224 RBM24 TRIM31 DHRS9 DNMT3L ETV3L SLC22A16 MAB21L3 MYOM1 H2AC16 FABP3 DNAI7 CARD18 SHISA7 KRT82 HOXC9 PPP1R12B SYCP2L PIWIL2 QRFPR RBFOX1 C16orf90 SNTN CERCAM PLPP7 DNAAF8 SERPINB11 TMSB15A CLEC12B MEST TINAG CFAP107 AGBL1 CLIC3 DAB1 NUTM2F ASCL5 KLHL31 TBX4 PTGES3L-AARSD1 TTYH1 NETO1 MYOC FCHO2 CAND2 C16orf89 HOXD13 TMEM235 HSPB6 CYP2F1 ITLN2 MAP7D2 CDC20B SHOX HAND1 COL6A3 CTLA4 VCX MUC20 ART4 KLHL38 LCE3A RPE65 CT45A10 KLK13 LRRC39 MOV10L1 BICDL2 LUM ACTN3 NKAIN4 CGNL1 TFPI2 PPP1R3A TBX20 NWD1 MATN3 H2BW2 TNN KCNJ6 MAGEA8 FRMPD2 APOE LCE1A SLC6A4 PLA2G7 DNAH7 ROPN1L RETNLB AKR1B15 CPEB3 NPY5R FAM180B GUCA1C ODAD1 OTC NMB SPINK8 TPPP2 OBP2B MYRIP HTR3B ZPLD1 CSAG3 TDRD15 TOX2 MAGEB2 AQP9 ZMYND10 COCH EYA2 CLPSL2 EXOC3L4 COX7B2 NPY1R TAFA4 TSGA10IP SOX11 ADGRD1 ALOX15 HEPACAM2 LINGO1 SLC29A4 SUN3 COL5A1 PADI1 SMTNL1 LENEP MMP3 DNALI1 SCNN1B CACNG1 LDLRAD1 FOXL2NB KASH5 SYNPO2 MT1A ENDOU OGN PRSS38 CNDP1 COLEC11 DRC7 CLPSL1 PCYT1B PRSS27 C11orf97 FAM47E SMYD1 CHST7 ASPG APLN DAZL CCDC33 KLK4 SLC22A1 AKAP14 SLC22A31 DLX5 XKR7 CLDN23 LRRC3B STAC3 RCN3 GRIA3 BCAS1 TMEM132C CABCOCO1 HNF1A TNFSF18 BCHE LMX1B ZAN CLIC5 MIOX DPF3 RXFP1 KISS1R LRRN4CL MAGEA6 AEBP1 OR51E1 EPYC TNNT3 ATP1B4 NELL1 ANXA9 COL12A1 GABRA5 CFAP299 PRKCG GNGT1 CD276 NEFL NEUROG2 DCC ADGRF1 P3H2 SLC6A1 SMIM36 MUC6 GDF7 BEST2 SNX10 LRTM2 GABBR2 DPPA2 TCHH CA10 MGLL PKNOX2 DAND5 TRIP10 CLC SMIM24 CEBPE DCAF4L2 ZNF735 SLC6A19 IGF2BP1 TM6SF2 SCGB3A1 A2ML1 GAS7 COX8C KRT33A ANKRD20A1 KRT222 LBX2 PIGR CAPN5 SPDYE2 CPA6 LCE2A CNGB1 FGF6 EEF1A2 RSPH10B2 FOXD4L1 VSIG10L SORBS2 ANO5 MEIS3 SULT1C2 OR6C2 PCSK9 PRKAG3 SLC9A4 ANKRD23 IL38 NPTX1 SPINK14 ABCG8 TCF15 LNX1 TMPRSS11B MIXL1 ONECUT3 KRTAP5-4 GDF10 CASP14 UGT1A8 EPS8L1 RXFP3 SIGLEC11 LRRC74B NBEAL2 ATP2A1 PTHLH ATP13A4 SCN7A WT1 GOLGA6L2 ERVV-1 ZFP42 EMP1 SCN2B SRD5A2 NIPSNAP3B SLC8A3 FCER1A FOXE3 STAR B3GALT1 NETO2 KLB FHL1 WIF1 ADAMTS2 APOC1 CIBAR2 IGFBPL1 NAA11 CHST4 PAH FSTL5 DIRAS2 CGB5 COL4A5 BRICD5 DRC2 TRIM9 ESPNL NKAIN2 CXCL8 ADH4 UCP3 PCDHGC5 SLC35G5 ICAM5 DGKI MYL2 XIRP2 NANOS2 TRIM49 COL8A1 DNAH17 TSPAN19 NEU2 CSAG2 CAPN3 ADIPOQ ANKRD2 IFNL3 WDR38 RSPO4 SLC12A5 NLRP11 PTGIS LYG2 ADAMTS12 WFDC6 SGCA BECN2 SLC30A3 NTSR1 MMP1 PCDHB6 UPK3BL1 LCN12 HOXB7 HHLA1 COL24A1 MUC22 SMR3B PACRG SHROOM3 BPIFC SPATC1 PPP1R3C CPLX2 B4GALNT1 NEK10 CAPN14 ASB12 NKX6-3 GOLGA6L6 MAL CATSPERZ FADS1 SNAP25 MUC19 PTPRR HHATL BMP3 UPK3A UPK3B LRRC15 TRH MYPN KIF3C MUCL3 SH2D2A TAC3 TRIML1 P2RX2 PKHD1L1 KRT17 SERPINA12 RNASE10 TRIM63 TKTL1 IL31 SLC7A4 CCR8 CHRM1 PSG7 ENTREP1 AQP4 PGLYRP2 H2AC13 KIAA0408 NRG3 NT5DC4 MMP20 CDKN2A MMRN1 PRAME FXYD1 IL12A ANKRD34C SLCO6A1 EFHB TMCO5A CHI3L1 COX6A2 DNAI2 SLC26A2 SLC1A6 TMC8 SUGCT AGFG2 SCGB1A1 OR1K1 CNGA4 SCGB1D1 PNLDC1 NKD2 AMER2 LRTM1 PGM5 IL33 GABRG2 NKX2-2 RIPPLY2 SLN EMILIN1 DPEP1 IL1RN CT45A1 HKDC1 SYT8 RASL11B GUCA1A SYNM HLA-G AMOT NPIPB6 KRTAP4-1 SOHLH2 MYH6 IFNL1 LAMA1 UGT3A2 LCE2B SLX1A CNFN MUC13 SGCZ IGFL4 ABCC12 SIGLEC12 TRIM43 GREM1 NKPD1 PASD1 RFPL1 MNX1 TIMP4 PRR36 CHIT1 RGS22 CLDN6 GPT UNC13A ADGRG7 SPATS1 NKX2-5 ALB ZIC3 PRSS21 GALNTL5 TXLNB FNDC5 FSD2 SLC46A2 KRTAP1-5 CCNI2 CST5 C1orf141 IQUB C6orf132 FRG2C SHH PDE4C IGFL2 MAML3 H1-6 CGB8 CD5L KCNA1 CRACDL MAPT ASB15 AKR1C4 KCNK9 DNAI3 ASB18 ITGA5 TRIM71 TRDN CD177 TSBP1 KLHL30 HK3 HSD17B13 CHRNA6 COXFA4L3 GCK TMC5 HOXC13 OR6C70 LRRC14B SLC5A8 UCHL1 SDS PRB1 OXCT2 CACNA1S STRA8 SLC16A6 HSPB7 CEACAM7 SLITRK4 LRRC31 CLUL1 KRT37 DPEP3 RHBDL1 IDI2 MYH1 CYP2E1 TNNI3 ARSI TNNC2 NRAP ADGRE1 FBXO15 ANKRD30BL MS4A8 TNNT1 MANSC4 STOML3 RORC ENO4 ZNF185 RBM20 TNNI1 TLX3 N4BP3 FOXL1 FAM216B PLEKHS1 CLDN10 GTSF1 C11orf87 PEG3 DUSP9 KCNN1 ARMC3 MAGEA1 ZNF280A PILRA GPR19 SMC1B PLPPR1 ORM1 PHKG1 CATSPERD ALDH1L1 MUCL1 KLK15 TRIM49B MYOM3 FKBP10 SP8 SCEL AGR2 DBX1 EDN3 M1AP DLL3 PLA2G4D CAMK1G GPR176 SLCO5A1 LRRC55 ZG16B TIGIT PEBP4 ROR2 RASGEF1A IZUMO2 SEMA5B SCGB3A2 PDE6A PAEP SP7 NAT16 NMRK2 DRC10 GPR158 SSX1 GALNT12 NPTX2 CAMK2B APOH CPXM1 ZBBX MSTN CRYBA2 LAIR2 OSTN FOXL2 ENO2 SERPINI1 STATH SLC25A4 TMPRSS11E RSPH9 HMHB1 SSTR2 GOLGA6L22 FABP4 ABCA4 PI16 CCN6 RHEX SLCO1A2 TRPA1 CHST2 C1orf87 EDAR XPNPEP2 CELF5 KIF26B PAQR9 CBS APBA2 PCSK1N LGALS4 HOXB9 PCDH1 CLDN4 DCAF4L1 IYD DTHD1 CIB4 KRTDAP NT5C1A KLK2 PRB4 ELOVL3 NRG2 KIF1A ABCA8 SPINK13 DKKL1 TTC29 ETNPPL FOXS1 SLC36A2 CLEC12A PLPPR3 CFAP45 ZDHHC19 CCDC17 LEUTX ALK PNMA6E CYP1A1 NPHS1 GPC2 PGF AGR3 GJB7 ATP13A5 IHH SLC5A11 BPIFA1 LGI1 COQ8A MOGAT3 MAGEC2 MYLK2 CLEC6A PROK2 DDX53 GARIN5B EN2 HBE1 C1QL1 CFAP206 RSPH4A C2CD4B ROS1 LYPD1 ASPN SGCG CCL11 LYVE1 AZGP1 SPTB C4orf54 AIRE RHBG KRTAP4-8 TMEM38A ADRA2B SELENOV RDH8 BST2 SHISA3 VAX1 NR5A1 NXPH1 COL4A1 HBD PRDM13 NKX2-4 CYP4F12 ADAMTS6 MKRN2OS HOXD11 NLRP5 APLP1 CD24 C1QTNF7 PLIN1 SCN4A PPP2R2B L1TD1 ANKRD34B SPMIP6 ODF4 LCE3D CYP11A1 OLFM4 CEACAM6 NOTUM HOXA10 LGSN GLRA3 PDIA2 SMCP LRRC46 GBP5 ZNF469 BEST3 IAPP CAPN9 DPT FGF19 OR7C1 PLP1 DRC1 CGB2 FSD1 CACNG2 ASPRV1 TMPRSS11A SPATA21 TMEM114 ESRRG ASB10 IL26 KRT77 H2AP PAX1 ERVV-2 NUCB2 SDK2 HDGFL1 BNIPL ENPP7 NPBWR1 STRIT1 POU4F1 EPO TCHHL1 SULT1C3 SERPINA10 APOA2 GALNT9 DPF1 TEKT2 HOXC8 ANO1 KLHL40 LAMC2 DLX6 KRT79 SLC2A6 DNAI4 SERPINH1 EPS8L3 PLA2G2F PLEKHA7 UBL3 COL4A2 HCN1 COX7A1 NKAPL RAET1E LDB3 ONECUT2 OR7A5 ITGA2B ALPK3 PLPPR5 CLDN17 DLX4 FTHL17 ENO3 PTK6 ASB11 ODC1 JPH3 BLNK KCNRG FGB POTEF ATP1A2 TRARG1 SCN9A ULBP1 CST9 DSG4 LRAT SMIM5 SLC22A11 RYR3 ADGRB2 ARSF ELAVL2 DNAH12 ACTL6B BEND4 SPATA31F1 ENPP4 DUSP29 PCDH17 KCNE4 TBPL2 NOX4 C6orf118 MCF2 TSKS FOXH1 ISG15 KCNJ9 CHST11 C9orf152 ASTN2 MYH2 FAM25C DIPK1C TMEM229A ZNF541 TCP11 LHX9 LEPR VIP FRG2 EHD3 BCAN DYDC2 DPYSL4 LHCGR CFAP161 TSPAN10 GAD1 SCNN1D FIBCD1 SLC6A7 TREML2 FOXC2 KRT78 AIF1L FCHO1 CDH20 CXCL11 SEMA6D CDK14 CCL23 KLF17 LRRC71 MYADML2 IGF2BP2 FGF5 KCNJ4 SYTL2 CRNN AZU1 NEB IL4I1 C1QL4 LMNTD1 CXCL5 HMX2 MSC TNNI2 WDR93 RNF222 HNF1B GNA14 DLG2 FRZB PLA2G2A CRISP3 HOMER3 LIPG PIWIL1 DNAAF1 SPANXD ESM1 NGB CEACAM5 SMR3A PRH2 GPR156 ACADL JPH2 MPP4 OBSCN CXCL10 SERPINA5 CLCN1 CH25H TTC9 LRRC2 NECAB2 TCN1 PADI2 HRC PSCA KRT71 SPRR2B FAM3D GLIS1 MORN5 SYCP2 BARX2 KIAA2012 SCGB2A1 CA5A CNTNAP2 MALL DGKG ASB5 SLC25A48 ADGRD2 TM4SF19 SMTNL2 MUC5AC MAB21L4 PFKFB1 ATOH7 DNAH8 SLC11A1 AKR1C3 CDH2 CYSRT1 JAKMIP3 ASCL3 TMEM52B EXD1 CKM CTNNA3 AQP7 APOC2 IBSP TREH ACTA1 CLEC1B SPRR2G ADH1B CSAG1 STK33 NOBOX MYLK3 CDHR4 CSF2 ATP2B2 PPP4R3C VCX3A CXCL9 LMOD2 SPAG8 ONECUT1 PAX2 OGDHL NLRP14 PLPP4 ARHGAP36 GALNT16 CPB2 ASB2 DAW1 GYS2 CFAP221 ADCY2 SNCB FFAR1 DLGAP3 ARHGEF10L TBC1D26 AMTN GBP6 CYP4F2 GAS2L2 CASP5 CIMAP2 ISL1 UGT2A1 UNC45B MLIP ATP6V0D2 CALML6 LYPD8 MUC1 TMPRSS15 TBX2 THY1 COL26A1 TBX15 PROC PAGE2 FADS3 NID1 PSG5 HOXD12 CFAP300 CLDN11 LYZ TEX13B CSDC2 FOLR3 MUSTN1 VTN SOX1 OPRK1 MORC1 MUC7 KIAA1210 ZIC2 BTC EGR4 CFAP95 KIF19 DYNLRB2 HOXC10 LCT MYF6 GSTA2 SCARA5 ALPP SPINK7 CHAT PPEF1 AKR1C1 CFTR SALL4 CATSPERT KY CCL7 A4GNT ACOD1 FABP9 SRL C10orf71 KLHL34 ALDH8A1 DUOX1 ENPP3 CPNE7 KLHDC7A MYZAP CCDC38 AIM2 FEZ1 TPRG1 PCDH8 CFHR4 CCKAR ELANE FDCSP TDRD5 EHF RPL39L CASQ1 MAGEB6 NOTO PLCXD3 INSYN1 GPR12 LUZP4 TGM7 UCN GPD1 ZBTB16 CT55 LTBP1 MYF5 OR56A5 TUBA4B MACC1 TDRD12 SLC35C1 GRIN2D CFAP61 LGALS1 DNAI1 DHRS2 FCGR3B SPIB PRAP1 DNAAF6 ADAM23 CADM2 CRYM CFAP141 OTP CPA2 KCNF1 CCNA1 BEX1 MYL11 BRSK2 COL16A1 S100A7A XCL1 FGF4 FAM237A TRNP1 CKMT2 SEC14L4 EIF5A2 LSMEM2 ADRB3 CMA1 S100P CSTA RASD2 DIO1 SEMA6C SPATA4 SPMIP9 ADAMTS7 CAB39L MAP1LC3C SPANXB1 KRT13 CST4 CEACAM1 MYH3 SH3BGRL2 GREM2 CHGB RAB3B GBX2 NKX6-1 FAM81B PRB3 GABRB1 GADL1 NME9 LRRC30 DMBX1 LCE1F RGS4 LHFPL5 IL5RA SNX31 FLNC INSYN2B CABP1 HMGA2 ADGB CACNG5 POU3F2 COBL CIMIP6 DRC5 ODAD2 SLC2A14 KRT40 FGG KLHDC7B ABRA GRM1 RIIAD1 SPEF1 SOWAHB ATP12A TMEM190 TOGARAM2 RBM47 KRTAP3-2 H2BW1 GIP LCE1D SLC2A4 NLRP7 ARPP21 C19orf84 BCL2L15 EXTL1 LTF PIANP C15orf62 CFL2 CFAP100 H2BC17 SLC24A2 GRM4 SLC13A2 KCNE1 TFDP3 B3GNT7 SHOX2 VWA3A BGN CDH18 ANO4 ST6GALNAC1 GAGE1 KANK4 IGLL5 DEFA6 LYPD4 RFPL3 LHX3 ADGRB1 XKR9 MMP12 PRKN SPINK5 IL11 PPDPFL DYNAP CT45A3 SYNGR4 HOXC12 MZB1 CCL25 HOXA13 CFD UCP1 PXDN DYDC1 C14orf180 KCNS1 TMEM232 IGSF23 OR1N2 DSCAM KALRN PCDHA10 LCN1 KCNT1 CSRNP1 PLAC1 ISL2 RBM46 THBS2 ASIC4 OBP2A PCDH19 TCAP C1QTNF12 CIMIP1 B4GALNT4 CCDC181 IFI30 HOATZ PLAU MDH1B SCGN PTPRN IQCM ZAR1L OLR1 CASQ2 IL1RAPL2 GPC3 XAGE2 SOCS1 GP2 TMEM212 B4GALNT2 TPTE2 C1QTNF6 SLAMF9 UROC1 H3C12 TSPAN8 EMILIN3 DPEP2NB SBK2 CLDN19 GLI1 HOXD4 HGFAC CDSN GARIN1B TSPAN6 TRIM49C YJEFN3 CT45A5 SYNDIG1 NUDT11 HMCN2 TRPC4 LIN28B DCDC2B CRISP2 MAST1 CFAP52 FOXI1 HTR7 ECT2L FOSB KRT4 INHBA CAPS TNFSF11 TBC1D3D GOLGA6L7 VWA5B2 IFNL2 KHDC3L ZP4 CCL14 PPIL6 F2RL2 COL4A6 ACER1 NEUROD2 LMO7 HOXC6 ITGAX HTR3E PRG4 NEU4 C6 OR1F1 FZD2 ITPKA AQP3 OCSTAMP LAMB4 ANGPTL1 KLHL33 SULT4A1 GCNT3 HS3ST1 DSC1 SULF1 HOXB8 CSTB PRELID3A PPP1R27 LCE1C COL7A1 NME5 TNNC1 KRT81 ADGRL3 BHMT2 ANKRD66 SPRR3 HAPLN1 SPOCD1 RYR1 SYT3 H3C10 GPD1L COL10A1 SLC8A2 HJV PLAC8 SOHLH1 AK7 PADI3 CFAP73 CHST9 MPO BMP8A EMX1 FAM107A MSS51 SMIM31 CFAP65 CCDC154 C22orf15 AMZ1 MAGEB17 MEIOB ECM1 TRIM67 TP53INP2 PSG9 ANKRD63 SCG5 LRRN4 CD300LG CFAP91 GRK7 AKAP6 CPA5 OTOA CPN2 DNMT3B DUSP26 PDX1 HOXD10 TMEM200A MYOT GCOM1 AFF2 CD80 TMEM151B KRT24 IRAG2 BHMT CA9 SERPINB1 DSPP FCAR IL36A MYOM2 LCE2D TRIML2 KRT84 POU6F2 SYNPO2L SORT1 ANGPTL5 MYOZ3 LOXL2 LIM2 OR11H4 WNT8B OLIG2 TFAP2B CNTNAP5 H3C2 MYO18B OR51B5 CFAP276 THRSP FTCD CDH11 CEACAM20 DES GDPD3 SPINK1 PRAC2
